Source: Rummagene, which extracts columns of genes from supplementary tables. Genes are given as human symbols even where the study used another organism, and not in the table's order.

Genes (12): ADGRV1, CLRN1, ESPN, LHFPL5, MYO15A, MYO3A, PTPRQ, RDX, STRC, TRIOBP, USH1G, USH2A
Column: v1.xml-Table_2-Human_deafness

Paper: PMC3418221
